Paper: PMC7299234
Source: Rummagene, which extracts columns of genes from supplementary tables. Genes are given as human symbols even where the study used another organism, and not in the table's order.

Column: main.nxml--Gene
Caption: Primer sequences for monocyte-derived macrophage (MDM) gene polymerase chain reaction (PCR) and exosome microRNA (miRNA) PCRTNFaMCP1CXCL10IL10CCL17MRC1UBCHPRT
Genes (7): CCL17, IL10, HPRT1, UBC, MRC1, CCL2, CXCL10
